Paper: PMC9618568 (part 23 of 47)
Source: Rummagene, which extracts columns of genes from supplementary tables. Genes are given as human symbols even where the study used another organism, and not in the table's order.

Column: 41467_2022_34255_MOESM8_ESM.xlsx-CNT_PC-gene
Caption: Supplementary Data 5
Genes (393): SMAD3, THBS1, DCPS, KLF7, INTS1, PTPRU, FGD4, TRABD2B, IQCC, HS3ST3B1, KCTD1, FHOD3, ITGA2, LIPG, TFAP2A, FCAMR, HOXD11, GPRC5A, RREB1, SLC9A5, HOXD9, KCNK5, PRDM16, ALDH1A2, HIVEP3, TMPRSS2, BCL3, METRNL, SGK2, DDR1, FAAP20, CDH16, GALNT9, DENND2D, PLEKHA2, GATA2, P4HA2, BAIAP2L1, WWC1, RBM38, MARCHF10, FAM167A, DNM2, PDLIM7, DEFB1, LAD1, PTK6, LLGL2, ATP6V0D1, DAPK3, GATA3, PARD6B, SLC67A1, CASZ1, GPRC5C, SCNN1A, OVOL1, MCL1, KCNC4, LCN12, RAP1GAP, RIPOR3, KLHDC7B, LDLR, NR3C1, BRF1, MAP7, SLC2A1, MUC20, DOCK6, BAX, PAQR5, SLC16A5, NHLRC4, SEMA4B, LMTK3, CD248, PCDH1, DPYSL2, TACSTD2, HNF1B, HDAC4, ANKRD46, PGAP6, PLAUR, CDC42EP4, FXYD6-FXYD2, DOCK1, DNAJB5, DAB2, SIM1, RRAD, DUSP8, STOM, FGFR1, RAB11FIP5, NADK, INAFM1, PGAP3, RTEL1, SLC29A2, DCBLD1, ACYP1, TMEM184A, BANP, LMX1B, TPCN1, SLC6A12, POU3F3, MNT, COBL, NEURL3, ST3GAL1, TNS1, CORO1C, ARHGAP45, CD24, DSP, EFNA5, NIPAL1, KCNQ1, RNF126, KCNIP3, PANK2, TJP2, ID1, NCOR2, B3GNT8, CELSR1, PRSS8, RRAS, SSBP4, ATP6V0A1, KIF26B, DACT3, SLC38A1, DENND3, SYT7, ESRRG, MPL, PC, PTPN6, DOK7, WNT9A, ACP1, PITPNM2, ATP8B1, OBSCN, MYRF, SLC45A4, ARHGAP27, SLC26A11, C19orf38, MED9, HOOK1, SSC4D, CCSER1, TSPAN15, NR2F1, SPTB, HOXD3, RECQL5, PSMA6, TBC1D16, ABCA2, ZNF277, RAI1, CREB3, LHX1, HGD, KSR1, KRT80, ETV1, GPRC5B, PAQR7, CXADR, SGPP2, NAA25, AIF1L, EMX2, LRRC8B, CAMSAP3, TRIM2, FNIP2, ZCCHC24, ADGRG1, PROS1, ERGIC1, RORC, SNAP25, FKBP5, SH2D3A, BAK1, PLEKHA7, PAX8, SPINT1, GPRIN2, HOXB8, TGFA, MYC, C11orf91, LDHD, ARID5B, CLDN3, GRHL2, KRT19, PHLDB1, ZFP36, TPM1, THRB, PPL, ZNF165, PDE9A, KRT17, AQP5, RASD1, BCR, PRR15, GPER1, FGF9, FAIM2, PIEZO1, VIM, NAV2, IRX5, AMN, TOM1L1, MYADM, CRTC1, KLHDC7A, KCNJ1, ESRP1, BACE2, GCNT4, CGNL1, MNMIP1, SH3BP2, DLGAP1, SEPTIN9, HS6ST1, VCAN, TOM1, MRGPRF, NT5DC2, ZSWIM4, ANKRD18A, OCLN, DMPK, NDRG1, CTSH, LRATD1, SHANK2, F11R, PIM3, FHDC1, PHLDA2, RASAL1, TMEM265, TTC39A, RAB40C, PCDH7, MECOM, NEK6, CYS1, ST14, MYCBPAP, ENTPD8, PAX2, FAM20C, KRT7, CPA5, ALDH1L1, LRP8, PRKAB1, PXDC1, FAM110B, PDP2, WBP1L, LNX1, TSC2, ELF3, PIP5KL1, CCNO, KRT8, GPR37L1, LEMD1, TMEM213, ERLN, TFEB, PLA2G4F, RNF223, DUSP10, CDK18, EXD3, NHSL3, PLXND1, ZEB2, HOXB3, CLDN4, COL4A1, VPS52, EMX1, FOXC1, MAL, ACTN1, TBX2, PTPA, ACTB, IFFO2, UNG, WNK1, RBM47, RAB11FIP4, FOXQ1, NFIX, MLXIP, RBPMS, HOXD1, CLIC4, USP43, BARX2, PYGB, LSR, PROSER3, ERBB2, FLNA, CCDC12, TET3, CRIP2, NOL4L, CDKN2AIP, ADAP1, SEMA3F, AQP3, BUB1B-PAK6, DLC1, NEBL, BAIAP2, ZNF787, RARG, TUBB3, GSE1, ANXA8L1, BTBD19, PATZ1, DMTN, ESPN, ZC3HC1, PFKP, SLC7A1, TMCO4, HOXD10, MAFB, ADAMTSL4, TK2, KAZN, PRR36, CDC42BPG, CCDC183, PWWP2B, RECQL4, AGAP3, C2CD4D, CA5A, PROM2, CAMK2N1, PLB1, MT2A, SLC12A7, PTPN3, KLF16, RGS2, FBXO46, BTG2, HSPA1A, AGPAT2, ODAD3, MET, RAB11FIP1, RD3, PLEKHG6, SPMIP3, WFDC2, RASSF1, CD9, ZBTB7C, SRF, SFXN5, NINJ1, GTF2IRD1, GNG7, ACTN4, S100A6

Column: 41467_2022_34255_MOESM8_ESM.xlsx-IC-gene
Caption: Supplementary Data 5
Genes (442): SGPP2, BSND, TBC1D4, CLDN4, BAIAP2, EML2, SCO2, KCNC4, SEMA3F, MYADM, THRB, TINAGL1, SEC14L5, WDSUB1, DIAPH1, RABEP2, TMEM51, P3H4, RREB1, TFEB, PIM1, MARCHF10, ZNF575, CASZ1, CD2AP, MSI2, PCGF5, HOXA1, SSH1, VEGFA, FOXP4, CCN1, HOOK1, SLC16A5, ZSWIM4, KRT8, ZFP36, MAL, CTTNBP2NL, HOXD3, ANP32B, SPTBN1, SAMD11, FAM20C, SEPTIN9, HOOK2, CORO7, CCDC186, SQSTM1, PNMT, CNOT11, ATP6V0B, PWWP2B, EGFR, RAB11FIP1, AGPAT2, TNS1, ITGA6, FOXC1, DMTN, ST14, RGL2, ST6GAL1, UBL3, VIM, TFRC, HOXB3, HAAO, PHLDA2, DAPK3, PXDC1, MBP, GATA2, BIN1, NUMA1, C11orf71, PRKCD, PTPRJ, NEDD4L, FOXP1, ELF3, PAX8, ADM, PRKCZ, DEFB1, SLC29A2, TLE3, WDR45B, NFIX, ZBTB37, MMP15, RNF126, RRAGC, BTBD19, INTS11, CELF5, NUAK2, FCHSD2, RCAN2, GPRC5C, SEMA6A, HS1BP3, ZEB2, KDM2B, TOM1, ZNRF3, KLF5, PGAP6, GNA11, SPINT1, C2CD4D, ODAD3, SH3BP4, MCCC1, ATP11A, NHLRC4, CARD10, SH3TC1, CD55, SLC43A2, RBP5, TMCC2, PLEKHB2, ZNF217, PRRC2B, RPL3, OGDHL, SLC38A1, FOSL2, GRHL2, NFIC, ERICH1, NFIL3, PLEKHG3, ARHGAP45, ADAMTS9, ERLN, GRB7, ATP1B1, VMP1, CD37, DNMBP, PXN, FAM110B, MLLT3, ARID5B, PDLIM7, PPP1R27, VPS37B, ZMIZ1, SLC9A5, SPATA13, EFNA1, CORO1C, NADK, GCNT4, TMEM213, CD24, CRTC1, CPNE8, BACE2, FGD4, IDH2, PAX2, GOT1, DHRS3, PDP1, TACC2, CD9, FLNA, CHKA, VGLL4, GRID2IP, IMPA2, PTH1R, STAC2, TEX44, ZBTB7B, ACSL1, ZNF503, CEP85, HSPB7, NR2F1, TP53INP2, VDAC1, ABCC4, POU3F3, SLC12A7, PTPA, RIPOR3, TMEM95, AKAP8L, EIF1, DNAJB12, TFAP2A, TRA2A, HNF1B, EVI5L, PTGES2, NUDT18, SIM1, GPRC5A, FAAP20, AHCYL2, MAP4K3, MAML2, FNIP2, NINJ1, SLC19A2, VCAN, BSG, NR3C2, PPM1D, HOXB2, SIPA1L2, PLA2G4F, OSER1, BICDL1, C1orf167, KCTD1, PHLDB1, MAGI3, MAP3K9, TRIM2, SNTB1, MINK1, SUSD3, CRIP2, NUDT4, LYRM1, LTBP4, HOXD10, SLC16A7, TTC7A, PRSS8, THBS1, F11R, OVOL1, MET, RARA, MPC1, LNX1, COBLL1, RASD1, CITED4, GPR37L1, PDHX, SLC20A1, NEK6, TNS3, ESRP1, SORBS3, CTSD, SPRY2, ARAP1, ATP6V0A1, KMT5B, TFCP2L1, RPAIN, STK11, PPP1R9B, ACTN4, CMTM4, ARHGAP8, HOXD9, SREBF2, AHDC1, DAB2IP, DOK7, ATP6V1B1, PRKAB1, SOCS3, ARNT2, COL4A1, SLCO4A1, ESAM, HIGD1A, PPL, MKLN1, CLCNKB, NRP1, RAP1GAP, NCOR2, FOXQ1, PPFIBP2, LSR, EMX2, ARL15, ADAMTSL4, BARX2, EFNA5, DRAP1, CLN8, SPNS2, RBM47, ASS1, CLIC4, FZD7, RECQL5, ACTN1, DSP, OSBPL2, SCNN1A, GPER1, MED9, GMPR, UCKL1, PLLP, PAQR5, SSBP4, SHC1, FOXK1, CCND2, JUP, DNAJB5, PLEKHG6, BMP4, CAMK2N1, TMEM72, RARG, CD59, USP2, NRSN2, UBE2I, GCGR, MYC, RBM38, SLC6A6, MYO18A, ZFAT, B3GNT2, DDIT4, ATP6V0D1, RTEL1, MNMIP1, ATP1A1, IFFO2, METRNL, MARCKS, MYO10, DCAF4, ITPR2, MRPS6, SH3GLB2, FKBP5, IRX5, BCL3, SINHCAF, LITAF, REPIN1, VPS52, NEBL, FAM131C, PLEKHA8, SDC1, DPYSL2, DCPS, PDZK1IP1, ZBTB4, SYNGR3, COG8, ARPC1B, GSE1, MACF1, ETS1, GPR146, TUBB3, PLXND1, FGF9, SLC6A12, EPS8L2, RORC, TMEM177, MLLT6, SMAD3, NFKB1, SOCS1, ATP8B1, SOX12, DUSP8, MTUS1, CDC42EP4, SLC67A1, LIMCH1, PRR36, TTYH3, RAB11FIP4, IQCJ-SCHIP1, ABTB2, PROSER3, NDRG1, TUSC1, PCDH1, PRDM16, PPARGC1A, ZFP36L1, BNIP3L, TBC1D14, PLEC, MUC20, TRIO, TRIB1, DLL1, BCL2, ARG2, PARD6B, NUMB, NHSL3, LIF, PGAP3, LAMA5, NARF, CGNL1, CD34, DAB2, GADD45G, DTX4, S100A6, VPS18, MECOM, TNK2, ZDHHC1, ERGIC1, PLAUR, NRIP1, HOXB8, RILP, GRAMD2A, ID3, SGK1, MRGPRF, BMF, AMN, DDR1, SCIN, DENND2D, PDLIM4, RAB40B, ANXA11, TBL1XR1, TBX2, TMPRSS2

Column: 41467_2022_34255_MOESM8_ESM.xlsx-ENDO-gene
Caption: Supplementary Data 5
Genes (715): PLK3, AGFG2, EHBP1L1, SLC20A2, CORO7-PAM16, CDC14A, CHD2, ZSWIM4, COMT, SAP130, SPINT1, DNAJB12, SLCO4A1, FOXC1, MRGPRF, FARP1, TUBB, SDC4, CAST, SMARCA5, ZCCHC14, BTBD19, ID3, FIBP, P4HB, NAPA, CALM1, GNAS, RNF5, NR1D1, SLC67A1, DEFB1, EMSY, TBX2, SOCS3, CCDC9, AP3D1, DIABLO, PARD6B, TTYH3, HYAL2, OVOL1, NDRG1, CD81, NR3C1, CREB1, ESAM, ASMTL, KLF10, RAPGEF6, PJA2, FOS, RALGAPA2, CEP68, INPP5A, BMPR2, DDX59, TP53I3, VDR, HNRNPU, MYO1F, VCAN, KLF2, MAFK, VEGFA, FTH1, FBXO46, SYNPO, SH3PXD2B, ASF1B, TUBA1B, KCNC3, EVI5L, IMPA2, GRPEL1, IRS1, EPHA2, PDIA4, PTPA, RARG, IDI1, NAV2, RPL13A, H3-3B, BNIP3L, MINK1, TSSC4, KCTD1, MCL1, USP1, PLEKHG3, WFS1, PTDSS2, EIF5A, TRAPPC9, NQO2, PER1, MTIF3, EGFR, IRF1, IER3, DNPEP, NR4A1, GSK3B, VPS18, PDXK, HES7, ENY2, UVSSA, PLXND1, RASIP1, TACC2, THBS1, ALCAM, MAP3K3, FAAP20, PRDM10, FAT1, C1orf167, SMARCA2, FAT4, ITGB8, NECTIN2, TREX1, ADGRG1, DLC1, SEPTIN10, EOLA2, LAMA5, CD74, CRYAB, KAT6B, TMEM94, NINJ1, FCHSD2, IRS2, ALDH3B1, RGS12, PLAUR, PFKP, CLMN, SPAAR, PITPNC1, TCTA, KSR1, PICALM, PRDX2, SLC25A28, TRIOBP, DLGAP4, GRK5, TMEM184A, SESN3, SLC25A45, CISH, MTHFD1L, SMARCD3, BICD2, PSMB3, PIP5K1C, DPYSL2, ULK4, ARPC1B, GPRC5C, IRX5, KDM4A, CKB, HSPE1-MOB4, GPRIN2, TSC22D1, BHLHE40, HNRNPA2B1, ATP1B1, PHC2, SOCS2, MFSD11, HNRNPR, PLEKHA2, DUSP4, NR4A2, EPAS1, NOL4L, FOXK1, TIAL1, GDF7, PIH1D1, C11orf91, PTTG1IP, SMARCD2, SPRY1, RELA, ZFYVE21, DLL4, POLR2L, WWTR1, APBB2, AIF1L, CYFIP2, PHLPP1, SBNO2, NFKB2, EZR, TNS2, BCR, TENT5A, SGMS2, FXYD6-FXYD2, NCOR2, GDF15, PRR36, TSEN54, SIX5, MYC, RAB11B, BACE2, RPS6KA2, CSNK1G2, SIK2, OTUD4, CDK9, HDAC4, ZNF787, ZNF277, CCDC148, SVIL, PIEZO1, TAGLN2, TACR2, CGN, DLGAP1, MARCKS, PLLP, USP2, PHF12, PTPN12, ARHGEF12, SPNS2, GPR37L1, RPL3, POU3F3, SSBP4, PIK3R3, PTPRM, WRNIP1, TBC1D16, JUP, LDHA, ST3GAL1, ICAM1, HBP1, GNA11, GNA12, SH3TC1, PPFIA3, GALNT9, MMRN2, MT2A, PPP2R1B, NFATC1, ATP6V0D1, FARP2, RBFOX2, ECT2, FLYWCH2, HSPG2, EPS8L2, ST6GALNAC4, NDUFA11, TRIM47, FKBP5, ZNF7, RASSF4, ARAP3, BCAP31, UBE2J1, SSC4D, TNS1, ANKRD39, SHCBP1, FBXO5, CNOT3, CBX7, FGF9, STOM, WWC1, KLF4, FAR1, PDZD7, MAMSTR, GCHFR, UBE2D3, EMX2, TSPAN14, STN1, ERLIN2, SH2B3, SLC6A12, EMB, MAML3, ERGIC1, CFAP74, PHF19, C19orf38, DGKZ, COQ8B, PRCC, MAP3K11, ZNF574, TMEM69, EIF4G2, YWHAG, FZD4, PRDM16, PCDH1, BCL6B, SPAG4, HS3ST3B1, PAQR5, HES4, NEURL1B, P4HA2, WNK1, CD59, TNFAIP2, SSH1, COPS4, GPX4, TMEM95, PEG10, SAP30, SARAF, IER2, GRB7, HIVEP3, RELB, CARHSP1, IL6ST, ZBTB2, SMIM2, KRT8, GNAI2, FAM20C, CBLB, HIC1, RECQL5, ELF2, NOTCH4, CHLSN, ZNF423, GTPBP2, HIVEP1, MAPK10, GNG7, USP5, RD3, KLF11, SUN2, CHPF, CDK17, TFCP2L1, GATAD2A, CSNK1A1, ITPR1, ZBTB7A, NTAQ1, PTBP1, ADRM1, SLC3A2, TRIB2, RIN2, ACTR1B, ASB6, CWH43, SEPTIN9, ADAMTSL4, PRMT5, ZBTB18, MYH9, CAPNS1, MICOS13, CPLX1, KIF1B, MGAT4B, RRAS, NDUFS2, SGK1, ZHX1-C8orf76, EGFL7, ANKRD13B, MEF2A, TMEM51, PPP3R1, TNFRSF1A, MAL, PDLIM2, NR2F1, PAX8, UVRAG, PXN, DUSP5, TOM1, DOK7, GUK1, HS1BP3, NAIF1, FAM53B, PTH1R, STAT5A, CIC, FSCN1, GPR137, ELF3, CRAMP1, KBTBD2, CTDSP1, EPHB4, EFNB2, B4GALNT4, AGAP3, CASP9, DUSP7, KLF7, MXD1, AP2M1, RELL1, RBMXL1, STK11, PDE10A, PPP3CA, RPH3AL, LMNB1, ELOC, SDC1, METTL13, CPAMD8, RTEL1, DDX5, ZMIZ1, PPP1R18, CNN3, H3-3A, FES, BCL2, HEBP1, H2AX, AQP3, CPNE8, CACNA1H, GYPC, PLXNB1, NUAK2, ZFP36L1, BZW1, DUSP8, FADS2, PLEC, ZNF467, ARRDC3, YBX3, INTS9, C1orf174, LDLR, ATOX1, HOXB3, SPHK2, CYS1, THBD, EGLN2, IL15RA, PROS1, KAT6A, ARID5A, HM13, ANXA2R, DAPK3, PPIA, HOXC10, GSN, PLA2G6, SLC30A7, PDZK1IP1, FURIN, NEDD9, PRSS8, SALL1, KLHDC7A, AKTIP, STX10, TEAD1, RUNX1, PLK2, HERPUD1, INAFM1, CDKN1A, C1QTNF5, ITGB1, TMEM87B, KCTD2, HOOK2, ZDHHC1, AIRIM, GAS2L1, ZBTB20, ZNF3, PNPLA8, BAG5, SEC14L1, EVA1C, SPTBN1, IL17RB, RALGDS, PXDC1, PSD4, SDCCAG8, DCAF1, IQCJ-SCHIP1, DUSP1, FAH, RIMOC1, ZNFX1, TMEM37, SHC1, KCTD7, BAP1, HOXC6, ABCB8, FOSL2, ANXA11, TNFRSF12A, COL18A1, EPHA4, PEAK1, NUCKS1, IL4R, KIF12, SLC22A5, RASSF1, PAWR, ATP6V0A1, NFKBIA, C2CD4D, TARS1, TMSB10, TRIM41, RPS6KA5, TPGS1, IBA57, RAI14, GM2A, CDC42EP2, ETS2, SCNN1A, MXD4, SLC50A1, SOCS5, BAG1, ABTB2, ETF1, ING3, GSE1, BAHCC1, CELSR3, SEC16A, DAB2, TXN2, HMGCR, ID1, RAPGEF2, SDC2, BAIAP2, SPATA24, CROCC, KDM6B, DNAAF5, KLF9, EP300, SLC4A7, KLF3, SH2D3C, HES1, CALML6, CCNYL1, DDIT4, TEX44, MYBBP1A, CTNNBIP1, PLEKHO2, SEH1L, PEPD, PPM1J, AXIN1, MCFD2, PFKFB2, HMGCS1, SIVA1, EFNA5, PER3, ERBB3, RAPGEF3, RILP, PHRF1, NAA38, HSPB7, RNF19A, INAVA, TUBB3, PRXL2B, PHF1, MAP3K8, SEMA4C, GATA2, DKKL1, PSMB9, SERPINH1, PAX2, RAB8A, PPFIBP2, ARHGAP26, RNASEK, SRRM3, HYAL3, PIP4P1, NOTCH1, CTCF, EIF1, SKI, NF2, KLHL5, DGAT1, CSNK1E, TFB2M, CTTNBP2NL, THAP9, HIP1, JAK2, SLC16A5, AGPAT2, CCDC85C, EDEM3, ACAP2, UBA7, AP3M2, GADD45A, TUFT1, PRR15L, HSF1, PRKAB1, HIPK3, ITGA3, ZFYVE28, CDC42BPB, VMP1, PGAP2, VPS35L, CYREN, KLF16, LGR4, NBEAL1, GALNT18, CRIP2, TJP2, SLC6A6, RIPK4, MAP4, MYADM, SPINT2, SETD9, TSPAN9, PPM1D, VIM, SEMA6A, EPB41L1, BCL3, ARHGEF17, MAPK7, RARA, GTF2IRD1, ZFP36, AAMP, VWA1, MAP3K5, C9orf85, ARHGAP4, DDR1, PLPP1, SLC16A13, MMS19, SAMD11, PTPRG, DENND3, PDLIM7, CASP3, UBALD2, TBCB, MTMR12, TSHZ1, NRARP, NLK, SOX6, SMG7, CTSD, YY1, FMNL3, TMEM256, FAM110C, WARS1, MOSPD3, PLCG1, ID4, TENT5B, CLDN4, CYP46A1, AFF1, LMNA, LIF

Column: 41467_2022_34255_MOESM8_ESM.xlsx-FIB-gene
Caption: Supplementary Data 5
Genes (645): TNS1, RAD51B, PROSER3, ADGRG1, SRRM3, GRB7, RUVBL2, HIVEP2, NR4A2, RAB11FIP1, DAPK3, CD74, ZSWIM4, TUBB6, MIOX, GIPC1, IRX5, CCN1, HS1BP3, PTPA, TMEM95, TSC22D3, KCTD1, DEFB1, GATA6, PDLIM4, ABLIM2, PKDCC, COL16A1, HIC1, NR4A1, MEX3B, ESAM, PRKCZ, DLC1, JAK2, MYEOV, PDGFA, MAFF, SNX10, CD9, LARGE1, FBXO46, ARID5B, VPS52, PARD6B, TGOLN2, IGFBP4, MAP3K6, DIAPH1, AIF1L, EPHB3, MAL, LFNG, SRF, THRB, DOK7, F11R, BICDL1, IL15RA, TREX1, MTCL1, RAB11FIP3, P4HA2, NFIL3, IER5L, PDLIM2, ARHGEF19, NUP214, TULP1, TPM2, STK40, ZFP36L1, IMPDH1, SCNN1A, SHCBP1, HPCAL1, TINAGL1, SPHK1, FGFR1, RASSF4, NR4A3, HOXC10, SEC14L5, RBPMS, SH2B3, TMEM51, CHIC2, SEMA6A, RUSC2, KIF12, VAC14, S100A10, CAPN12, PIGV, SSC4D, SOCS3, MTHFR, B3GNT2, PRDX2, LDLR, DUSP1, PAX2, HCFC1, VASP, RPL10A, MXRA7, OST4, PPP1R18, EMB, IFFO2, DOCK6, PLK3, CD63, EIF4G1, FKBP5, BOK, FOXO3, TUBB3, FOS, DUSP8, KDM6B, ATP6V0A1, GPSM3, NAA38, ZMIZ1, PLEC, RIN2, CPLX1, MARCHF10, CEBPB, GPR137, ARL6IP5, EPAS1, WWC1, HPN, MYO18A, DAB2IP, NFATC1, CTIF, PDLIM5, AQP3, CFL1, KLF16, TLE2, KLF2, GADD45B, MYH9, NFIX, HAUS8, TRAM2, EVA1A, AFF1, KLF9, DAAM1, TRAPPC9, IL1R1, NDUFS2, PPP1R15B, TRAF3IP2, ST6GALNAC6, ZNF512B, PHLDB1, DRAP1, LGALS1, AP2A1, COL5A1, PDLIM7, RELA, RASSF1, LRRC8D, ADAMTS1, ETS1, PRDM16, PIEZO1, CLIC4, NEURL3, SLC26A1, SLC6A12, TFCP2L1, TBX2, TRAPPC3, TMEM259, MUC1, CCND2, CDC42EP1, PRSS36, ETV1, HIP1R, BBC3, NAIF1, RIPK4, ABHD11, TEF, ACTN4, AP2M1, UNC5CL, SGMS2, MAP4, SAMD11, LAMB1, MNMIP1, DUSP7, NR3C1, HES4, IMPA2, MINK1, GALNT9, MBNL1, TEX44, TARBP2, AFDN, HOXA1, MPRIP, COL1A1, NQO2, TSPAN1, SMARCD3, PRKCD, PLEKHF2, TBX3, FOXK1, MAP3K11, PRR15L, S100A2, INAVA, TSPAN14, TRPM3, NCOR2, VIM, SPINT1, ARHGEF17, PROS1, TTC7A, JUND, GAS2L1, MYC, HES7, ZBTB2, ST14, PLEKHG3, RIC8A, EPB41L1, CCDC107, PIM1, MCF2L, FAH, TBC1D14, SPNS3, TMEM263, FAAP20, ERBB3, SSBP3, FLNA, WNK1, HOOK2, CLDN3, RPS6KA1, NOTCH4, PMEPA1, KRT7, ZNF33B, DNAH2, ADAMTSL4, RNF5, SPARC, GLI1, ITGA6, DAXX, DPH1, TUBB, CORO7-PAM16, AP4M1, TACC1, EGFLAM, B4GALNT4, TAGLN2, NR2F1, IL17RB, MRTFA, PTMS, PHF13, SSH1, TMEM200B, RTKN, VMP1, PFKP, MICALL2, GTF2IRD1, C1QTNF5, ARHGDIA, EMX2, MTHFD1L, SMURF1, HSPA1A, GNRH2, ATP1B1, SHH, LRATD2, PXDC1, EPS8L2, WBP1L, CTSD, PLXND1, HSPB7, CLU, EEIG1, AGPAT2, INTS11, SPNS2, FSTL3, LRBA, ARHGAP24, MAFK, CSNK1E, RND3, ATN1, TIMP2, PAQR5, GNG7, FAM110C, CBX7, SMTN, PAX8, RD3, ARHGEF16, ZFTA, ZCCHC24, SIX5, EZR, FHIP1A, MFSD8, NFATC4, CADM1, HOXD11, CHD9, RUFY3, TMEM87B, CCR10, DAGLA, ERLN, RGL2, CRAT, EFEMP2, BCR, TPRG1, GNB2, TRIB2, DACT3, LSR, SPTAN1, TNS2, PGAP6, MMP15, EGR1, DAG1, ALDH3B1, POLR1G, GNAS, SIM1, MYADM, CDH11, PRKAB1, LMNA, LASP1, COMTD1, CD248, CASZ1, CGNL1, ANKRD39, STAT5A, STIP1, LHX1, TOM1, SEPTIN9, FGF9, MKNK2, ERRFI1, WDR91, COL4A1, MYL9, INAFM1, CSRP1, GCHFR, RAB1B, ZNF423, TPM1, KCTD2, PEG10, HOXA10, EFNA5, BCL3, STX3, LNPEP, RAB34, EHD4, SESN3, SPATA13, RNASEK, PPP1R15A, ZNF703, SLC6A6, EHBP1L1, CGN, PNKP, FAM131C, AHNAK2, HJV, SALL1, KLF15, RAB8A, STPG4, ZFP36, ARL4A, VPS37B, TAGLN, TMEM37, RAPGEF3, NFIC, SLCO4A1, NEDD4L, MYOF, SORBS3, POLR2A, POLR1D, MTCL2, REV3L, PPL, HOXC6, NR1D1, CARD10, BRI3, TMEM120A, ZEB2, TNFAIP2, TEAD1, ARPC1B, GPX4, KLHDC7A, FAM76A, CREB3, ACBD4, ALKBH7, NBEAL1, CTSB, NECTIN2, CCDC148, HOXA3, EMX1, WDR74, SKI, SDC2, PSD4, PDZK1IP1, DHRS3, MACF1, PPP2R1B, CCDC106, CHD3, RNF216, AP4B1, SEPTIN11, FOSL2, ADAMTS9, KLHL26, C2CD4D, RARA, MT2A, LRRC42, EMSY, GDF15, POU3F3, FOXN3, C9orf50, RHBDF2, RRAS, AP2S1, MAP3K8, LDB1, SMTNL2, RNF126, BAIAP2, LGR4, FXYD6-FXYD2, RNPEPL1, LZTS2, CLDN4, PER1, DNAAF5, STK24, GEM, SAMD4A, TMEM256, NFKB2, SSBP4, ECE1, FZD5, RECQL5, VDR, HDAC7, DPYSL2, SH3TC1, PER2, FAT4, ACP1, SLC1A5, RUSF1, OVOL1, ZNF446, GPRC5C, DOT1L, PRSS8, PC, TSKU, MAP3K1, ZDHHC1, PALM2AKAP2, KSR1, BCL9L, ARHGEF40, IVNS1ABP, AHDC1, MTX1, ALCAM, PCDH1, DMTN, CCDC186, AGO2, LTBP4, RHOQ, KCNJ1, CYFIP2, KRT80, DNM2, SLC47A2, BTBD19, KMT2A, FCHSD2, FIBP, CD24, ACADVL, KHNYN, SLC25A22, FZD7, MPC1, VCAN, MNT, FDPS, KRT8, PLEKHG6, EXT1, HOXD3, TJP2, NFATC3, GNL1, ERGIC1, GSE1, MRGPRF, NEK6, CWH43, SOCS2, SERPINH1, CLIC1, PLAUR, ATP6V0D1, RASGRP2, BRD4, MTSS2, FBXL12, KCTD10, GPR37L1, CCDC9, GALE, RUNX1, TPCN2, CREB3L2, EGR3, BAHCC1, GAB2, CNKSR3, MTIF3, CIC, STAT6, BRD3OS, ZBTB16, RNH1, GARNL3, MYO1C, MET, DNAJB5, ITGB8, SLC16A5, RAB11FIP4, SHC1, TUFT1, KIAA1671, GRID2IP, ZNF511-PRAP1, MICAL2, MLXIP, C1orf167, ZNF7, PDE4C, PTCH1, INSR, PPFIA3, CRIM1, DKKL1, LRRC1, RPL3, SOX4, THBS1, ZNF575, HYAL2, PDGFB, SBNO2, SMARCA2, SLC9A5, DDAH1, EMD, GPANK1, ACTN1, WDR81, PHLDA1, ABCA7, RTEL1, TNFRSF1A, ACTB, ATOSB, ARHGEF12, NABP2, COL18A1, POR, SPINT2, PRRT2, RBFOX2, BAG5, HSF1, HNRNPR, UAP1, CELSR3, HS3ST1, ELF3, EIF5A, MYO1F

Column: 41467_2022_34255_MOESM8_ESM.xlsx-LEUK-gene
Caption: Supplementary Data 5
Genes (1205): SEH1L, IRF2, CANX, OSBPL3, FLOT1, FZD8, LAMB1, MFSD12, CACNA1H, ERBB3, RNF149, CCDC85C, ARID4B, RPS9, FOXN3, USPL1, CDKN1B, WBP1L, PPP3R1, MAGI2, GRK6, RHOQ, DUSP7, NAIF1, RAPGEF1, GPR37L1, TPP2, RAB1A, VIM, C2CD4D, LGR4, SPRY1, ZNF395, THBS1, BTG1, DGKZ, PDZD7, FAM110C, CTCF, SKI, DEFB1, RASGEF1B, YWHAG, KCTD12, SCAF11, GUK1, SUSD6, RELB, ID1, SAMD4B, POU2F1, NFATC2IP, CUL3, ITGB8, DOT1L, RNF138, ZBED4, METRNL, DNAAF9, PRXL2B, EOLA1, HIP1, PKNOX1, SUCO, ZDHHC1, ZNF217, KLHDC7A, PLAUR, FLNB, RAB11FIP3, TK2, FRMD8, BAG1, DNAAF5, TACC2, EFNB2, APLP2, DPP9, MCL1, TMEM86A, HDAC4, RBX1, CCN1, SLC43A2, SHF, GNB2, DKKL1, MET, ANKRD9, KMT2D, EPS8L2, IKZF3, CRYAB, COMT, PSAP, LENG8, TUBA1B, PGP, CDK19, ATP6V0D1, EEIG1, SVIL, ANAPC15, SP1, UNK, CEP68, FGGY, PDGFB, ZNF837, DOCK6, SMDT1, GPSM3, TRIM69, RAB1B, HIF1A, RIPK4, IL6R, PLXNB1, SNX1, RARA, TEAD1, PHF1, UVSSA, RAB3A, COL18A1, KSR1, SFPQ, ZFP36L1, MINK1, BCL3, TMEM259, HNRNPL, CHKA, DUSP14, FADS2, PHF23, VPS52, GALNT18, PIK3R2, PRMT2IP, PFKP, SOX6, SEC14L1, DNM2, TSSC4, EIF4G2, SP3, KLF4, MKNK2, PPM1K, KANSL1, HSPH1, TBX2, FAM53B, MAT2A, PRRT2, C2orf42, DDX3X, EGLN2, ERN1, RNF130, CFAP410, ZNF787, MCRIP2, COL4A1, GTF2A1, WSB1, DDX17, RAB8A, ZBTB35, MYH10, H3-3B, AMZ2, IZUMO4, CIC, SPATA13, FOXP1, SIRT4, EIF5A, CACNA2D4, MRGPRF, VPS26A, ACSS2, HCFC1, APOLD1, TMC4, TXNDC11, HIVEP1, CCDC148, CCDC107, DYRK1A, EEA1, AFF1, LDHD, TSKU, FBXL12, COQ8B, ATP11A, ANKRD13D, TRIB2, NT5DC2, ZFTA, SH2D6, MPRIP, FDXR, GGA1, ZNF7, SPIDR, WRNIP1, TNS1, E2F3, ARMC5, DBP, ZNF473, PTPRK, HNRNPUL1, HES4, TOR1AIP1, ACTN1, SLC25A39, HSPA1A, GRB7, EPHA2, CDKN1A, MGAT1, UPF2, DENND3, PABPN1, C11orf91, VPS26C, PI4K2A, SLC20A2, CRIM1, DUSP8, STARD7, MACC1, MATN1, HSPA5, RPL3, MAFG, ZFP36, GSDMA, RAB6A, CXCR4, C1orf174, SSBP4, SCO2, NAMPT, LRATD2, USP42, CAP1, PRR15L, PPP1CA, FGFR1, KDM2A, GPR108, UBE2S, CFAP74, XRCC6, H4C1, RBM23, HSPE1-MOB4, CLIC1, ATG16L2, MAML1, DENND4B, SRRM3, HNRNPA2B1, PLA2G15, SCNN1A, RELA, TMEM91, SF1, ZFAND5, ST6GALNAC4, JUND, DUSP22, FARP1, COX20, LAMA5, DOP1B, CCDC57, CALM1, STOM, SREBF1, CASP9, OTUD1, CD82, TMCC2, IFI30, RGS14, SLC25A6, UQCRHL, HEBP1, RPS19, TP53I13, MYH9, ETS2, OXSR1, MAP3K2, TBC1D16, USP3, MICAL1, ARHGEF16, JOSD1, THADA, PIH1D1, NPAT, MPV17L2, UBE2Q1, GLTPD2, PPP1R3E, TPT1, WWC1, TENT5A, ATN1, CLN8, GNGT2, NFKB2, CARD19, TNFRSF14, PCIF1, ATP1B3, ZBTB16, KHSRP, TTYH3, CIITA, STIM1, ACSL1, AKNA, CATSPERZ, TPGS1, SLC25A25, RPL28, KAT7, CREM, CYFIP2, AFDN, KRT80, MRPL54, FOSB, HIP1R, TACC1, PTPN14, MBD6, SDC4, GULP1, CRYZL1, TSC2, AP2A1, ZBTB14, CHST11, FZR1, SREBF2, CYS1, ACTB, TPD52L2, H2BC5, BNIP3L, NAA38, B2M, CGN, MROH6, SH3TC1, AURKAIP1, CALML6, BLVRB, RAC3, HEY2, SETD9, WIPI1, SLC27A1, ENSA, RPLP2, BMP4, HS1BP3, COASY, CLU, TLE1, RIC1, ATP5IF1, RAP2A, SIVA1, AAK1, SMAD7, PRR12, IFNGR2, ZNF414, PPP1R12C, TOMM40, HOXB3, PPL, SH2B3, CORO1C, BSCL2, HNRNPA3, CDCA4, DMXL1, CATIP, ERLIN2, PWWP2B, GNA13, RAB20, SPNS2, PLAU, KAT5, AQP3, HIVEP3, MAP3K14, RHBDF2, CEP131, HSD11B1L, PLXND1, WBP2, TRAF3IP2, AHDC1, STIP1, TJP2, MAGI3, SFMBT2, CIB1, BACE2, PAQR5, GOLIM4, ADAMTS1, NUAK2, AHNAK2, IRS1, RAB10, AMDHD2, POU3F3, KLF16, SERF2, LONP1, RFX1, ZNF511-PRAP1, RAP2B, RHOG, FBXO24, ASS1, ESAM, EEF1A1, FBXL15, SLC2A1, LAPTM5, EDEM1, HOXA3, FCHSD2, ILF3, ZNF384, HOXA7, TMEM80, ZEB2, MUC1, RBM38, ARRDC3, SLC39A10, IFT122, IQGAP1, KAT6A, KCNC3, CNKSR3, ACTN4, SLC30A1, CIRBP, BCAP31, S100A2, CTSD, NUMA1, PPM1F, TXNIP, CNOT12, CHLSN, SGMS2, RAB11FIP5, HERPUD1, ZNF462, TCF25, TPM1, NAPA, KDM4C, CLK3, DAPK3, UBC, DDX5, AKIRIN2, ETV5, DACT3, AMOTL2, ZNF335, ETS1, CAPN12, MAF1, TECR, ASAH1, MAP3K11, COBLL1, H2BC21, TRIM41, USP36, NDUFA11, EGFL7, KDM6B, ATP2B1, KHNYN, UTP18, SLC49A4, HOXD3, ATOSB, CHMP2A, MKLN1, EIF5, NFIC, PLK3, LTAP1, BCL9L, CTBP1, FOSL2, ZBTB18, BANP, PATL1, ATPAF2, B4GALT1, INSIG1, ANKRD11, SLC16A3, SEMA6A, BTBD19, ABHD11, MAP3K8, CD58, ADAM8, ADGRG1, HSPB1, TWF2, TMEM53, ATXN7L3, ARRB2, GDF7, HMGN2, TCTA, PRR14, KMT2E, ING1, CASZ1, SSC4D, MED29, SMURF1, HS3ST3B1, GPANK1, ZNFX1, MALT1, PRSS8, PLA2G6, GM2A, USP2, HSPB7, ARF1, LFNG, EHBP1L1, ADAMTS9, ALDOA, PPFIBP2, PBLD, KLF3, GRINA, CAMKK1, PHF12, MYO1F, ATP6V1B2, MICOS13, PEAK1, ZFAND3, SDCCAG8, GZF1, ADIRF, AVPI1, MDC1, ZYX, CNN3, RPS6KA1, SLC39A13, IRF7, STK40, CNPPD1, AP3M2, MXI1, WDR74, SLBP, ANKMY1, SNN, RXRA, TBC1D14, ETF1, ACIN1, MYOF, PCDH1, RNASEK, SRCAP, DSTN, C9orf72, STAT2, DDR1, LASP1, INAVA, ALOX5, GOLGA5, CACYBP, TMEM184A, DDIT4, MAL, RAB4B, PDZK1IP1, PFN1, RPL13A, PER1, ETV6, PHRF1, DNAJC14, CD55, KAT6B, PPP2R1B, GGNBP2, RBM39, OPA3, NR4A2, RARG, CTSZ, MRPL34, NFIX, ST3GAL1, EPB41L1, PPM1M, PPP2R5C, EMB, PHF19, SALL1, SDC2, GLIS2, UBTF, FMNL3, MAPK8IP3, PEG10, MTSS2, IVNS1ABP, SLC75A1, BIRC6, ZZEF1, BCR, NUFIP2, THRAP3, RAC1, MAFK, HES1, ANXA11, DOK7, MPND, ZNF141, NR2F1, PRKAB1, SETBP1, C1GALT1, ERGIC1, MARCKS, ARHGEF12, SPEN, DNPEP, ZSWIM4, CKS2, GALNT9, BCL9, TULP1, NR3C1, DDX42, APBB2, PDCL3, HAUS8, FAM193A, ZNRF3, ELF3, QPCTL, MAGI1, KIAA2013, DLC1, NSMF, PRDM16, ARL3, CORO7-PAM16, FAAP20, SLC9A5, UBALD2, ZMIZ1, FLYWCH2, PPP1R18, RASD1, HSP90AA1, MLEC, MAPK10, BTG2, GTF2IRD1, ZNF143, PHF20, ACD, ASMTL, GNAI2, MECOM, ADGRL2, BRCA1, TMEM51, MYO10, NAP1L1, HNRNPH1, SAMD11, SMARCD2, ABI1, EIF2B4, THBD, TRA2B, AMN1, IBA57, TSEN34, CDV3, SLC25A19, MBP, QTGAL, PBX3, EPC1, CTNNBIP1, INPP5F, ATP9B, NOL4L, CHIT1, ANXA2R, VCL, DEXI, PARD6B, TNS2, SSH1, STX10, SLC49A3, PLEKHG3, ARRDC2, HNRNPU, IPMK, LRRFIP1, NFATC4, EVI5L, JDP2, MAFB, LAMC1, PRKAG2, BRD2, ARHGEF17, PABPC1, TEX44, PLEKHJ1, H2AC15, IRF2BP2, GLUL, MRPS18B, CROCC, NUBP2, RNASET2, CIAO1, LMTK3, RAPGEF3, LMNB1, SEC16A, METTL21A, PPP1CB, CXXC1, GADD45B, TRIOBP, VSIR, CRIP2, NR2F2, TMEM170B, RASSF4, TBL2, NR4A1, SKIL, C6orf62, CLK1, PTPRG, STAT6, POLR2A, SLC6A6, IQCJ-SCHIP1, TRIB1, BAG3, BICD2, AOPEP, PROS1, RUNX1, PPFIBP1, RECQL5, ZNF608, VGLL4, TCF7L2, WNK1, HEXIM2, GATAD2A, CELSR3, RILP, CDK9, ZBTB7B, MCF2L, HOOK2, DECR2, RNF213, SGK1, SHCBP1, TRIM28, JMJD6, SEPTIN9, CTDSPL, THAP9, MAP3K3, TCIRG1, THRA, EGFR, PTCH1, ZIM2, RTEL1, HPCAL1, CLDND2, EXOC3L1, NDRG1, FAM174B, DIPK2A, SEMA3B, PHLDB1, SNX17, JARID2, FAT4, CEBPA, GPRC5C, TSC22D3, SLC12A3, ALDH3B1, PTP4A2, TXN2, SART3, TMEM143, SSBP3, CEP85, NOTCH1, TK1, PAX2, LMCD1, SMAD3, CEBPB, NFKBIA, VWA1, PLEKHO2, SAFB, GNG5, KCTD1, SWSAP1, NCAPH2, SORBS3, FAM131C, ATG3, FXR2, SERINC5, ZXDC, SAP30, ARHGAP4, ZSWIM6, ZNF277, GAB2, ARL4A, CTSB, BAX, JMJD8, IER5L, FAM20C, RNPEPL1, EFNA1, GLIS3, EPM2AIP1, FOXC1, REL, FZD4, HAPSTR1, NADK, HNRNPF, TUBA1C, YAP1, CLIC4, CCND2, HTRA2, TARBP2, PPP2R3A, EP300, PRMT1, GPR137, SLC67A1, RCOR1, TSPAN9, STK10, STPG4, RBPMS, OVOL1, ITGA3, PDE8A, CTDNEP1, CREB1, SNRPA, FGF9, STX4, LITAF, NFKBIE, CDK2, ABCA1, MAMSTR, LIMD1, TLE3, HSPG2, ETV1, PTGES2, HOXB2, FOXN2, SIPA1L1, DMTN, CD63, STK11, CD9, BBC3, H3-3A, MFSD11, TMSB10, HOXC6, EPHA4, PFKFB3, BCL7B, NFIB, NFATC3, TOMM40L, PDXK, CWH43, GSDMD, HMGB2, TOM1, TRIM47, HCST, ZC3H4, EMD, USP32, CMIP, ZNF574, DAB2IP, KLLN, TBC1D10B, CGNL1, SNX5, ALCAM, STAT3, CHST15, NCOR2, RALGDS, BOK, ZNF827, GRID2IP, MNT, TBX6, GAREM1, PNKP, AIF1L, ACBD5, FBRS, CNOT9, DNAJC4, ATF5, QKI, PRDX2, SERTAD3, NF2, ANKRD10, NR4A3, BMF, TSHZ1, MAN1B1, SH3BP2, CBX4, ABLIM1, KLF5, GRPEL1, P4HB, UBE2R2, TRAM2, A4GALT, PCM1, FUS, ARID5B, NABP1, PIK3R1, AKAP13, VCPIP1, MLXIP, FBXO46, CALR, PDXP, MEF2A, ACAP2, ITGB6, PRKACA, LSR, TUBB3, CRY2, EFNA5, ANP32E, NOTCH4, ERP29, PHLDA2, MLLT3, ID4, SON, PC, SPC24, TRAPPC3, ATXN2L, IL17RB, TGFBR1, ARHGAP12, EGR2, KIFC1, CREBRF, AP4B1, EIF2A, EMP3, EVA1A, MAN1A1, DNAJB1, TRABD, TMC8, TCF3, RIC8A, GTPBP6, RBP5, BAG5, MEF2D, KIFC3, SPINT2, RASSF1, C19orf38, CTBP2, TSC22D1, ENO1, FTH1, SDR42E2, PPP1R15A, P4HA1, MEX3B, AIRIM, UCP2, ELL, DDX6, NASP, PTGES3, PPP1R15B, TNFSF13, SIX5, NINJ1, APRT, U2AF1L4, CORO7, ARID5A, ZNF687, MLLT6, MRGBP, DNAH2, CHD2, TAMALIN, KLF15, GPCPD1, OGDH, RBPJ, LIF, IMPA2, ADAMTSL4, S100A11, PTGER4, BCLAF1, SDC1, HOXC10, PTH1R, GNA12, TSPAN1, AGAP3, DLGAP1, CYTH1, ALKBH7, MAF, ARRDC1, RNF44, AP3D1, CD164, ORAI1, FOS, RUVBL2, PCNT, ZNF516, KMT5C, RAI14, RND3, TRIM26, LRATD1, DUSP10, SRRM1, HIPK3, KIF12, KLHL26, FBRSL1, MYADM, SLCO4A1, GAS2L1, RAPGEF6, PCBP1, EIF4B, TUBB, C4orf51, CCDC106, PFKFB4, CCDC18, SARAF, ICAM1, ARIH1, DPYSL2, EIF1, MZF1, MGAT4B, PICALM, NUBP1, VPS37B, ESRRA, FAT1, PDLIM4, NHERF1, MYLIP, MYO15B, HOXB8, SPATA24, KDM7A, UBQLN4, SPHK2, KDM1B, IQSEC1, ITPR1, ABCA7, BCAR1, KDM4B, LARP4B, SPRY4, CACUL1, DSEL, TMUB2, EEPD1, BRI3, PTMA, LPIN2, ZNF512B, MEPCE, ANP32A, SP2, TINAGL1, HIC1, PDGFA, ARAP1, FIBP, ERF, DOCK9, PAX8, MRTFA, MED11, MAP2K7, FZD5, OARD1, FIZ1, BNIP2, RAB36, AP2S1, TPRA1, CARD10, IQGAP2, CD74, CTNNAL1, PLEKHA2, RNH1, WWTR1, RTKN, RD3, VLDLR, MPDU1, KAT8, THAP8, CLDN4, ATF4, EMX2, SPTBN1, PAWR, CNOT3, ZBTB32, CTDSP1, CD81

Column: 41467_2022_34255_MOESM15_ESM.xlsx-PT1-gene
Caption: ADPKD samples to profile single-cell chromatin accessibility. snATAC-seq datasets on control kidneys were previously described**12**  Supplementary Data 12
Genes (331): TBXT, RFX2, NEUROD2, RFX5, MAFF, FOXK2, PRDM1, E2F6, KLF14, TEF, BHLHE22, TFEB, FOSL2, POU2F2, TFAP2C, MSX2, HES7, FOXG1, ALX3, GLIS1, IRF2, OTX2, LHX2, FLI1, MSX1, BHLHE23, ATF7, KLF16, MEOX1, IRF8, TFE3, EVX2, EGR2, FOS, NFE2L2, HNF1B, HOXB13, MAFK, ZBED1, FOXO3, HOXD12, XBP1, ZNF740, ELF4, SPIC, FOXI1, MEIS1, PROP1, VAX1, NFATC2, TP63, VENTX, ZNF263, RXRG, RXRB, CDX2, ZBTB7B, POU3F4, MZF1, NR2F2, RFX3, PITX3, FOXO4, CREB3L1, LHX9, NKX3-1, EN2, RREB1, ZNF282, PAX3, NOTO, MGA, MEOX2, TFEC, E2F8, HNF4G, ELF5, TBX15, TFCP2, POU6F1, TWIST1, TFDP1, MITF, ETV2, PAX1, REST, ETS1, MIXL1, IRF1, FOXH1, FOSL1, POU6F2, ATF4, EBF1, ETV6, EGR1, NFYA, FOXB1, HINFP, E2F7, TBX2, SOX21, HOXC10, NR4A2, REL, MXI1, FOXP3, HSF4, SRY, DUX4, EMX1, SPI1, POU5F1, FOXP1, ZBTB7C, TCF4, SP4, POU3F3, ELK1, PDX1, ELK3, BHLHE41, TCF7L2, POU3F1, STAT1, TFAP2B, SP1, MAX, JDP2, HOXC12, SRF, PKNOX2, E2F1, TFAP2A, JUNB, IRF3, SPIB, TEAD4, ZSCAN4, PBX3, NKX6-2, HLF, ELK4, INSM1, AR, KLF5, LBX2, NFATC3, OLIG3, EGR4, ETV1, E2F4, ZIC4, ZBTB18, ELF3, MEF2A, JUN, GMEB2, YY2, IRF4, SP8, TBX1, MLX, SP3, THAP1, SREBF1, RAX, ELF1, BACH2, DBP, BCL6B, EOMES, JUND, VAX2, FOXF2, SPDEF, GATA3, FOXO6, FOXD2, SOX13, NR3C1, FOXD1, NRL, DMRT3, ESX1, SHOX, TCF7L1, NR3C2, HOXD13, IRF5, ZNF24, SOX10, RUNX3, PLAG1, SIX2, GABPA, SOX4, HIF1A, MEIS2, RBPJ, LEF1, POU1F1, ZBTB33, ESRRA, NFIX, PAX9, GATA5, CENPB, IRF9, PRRX1, ZIC3, FOXL1, GLI2, NR4A1, FEV, HNF1A, HSF1, RELB, LMX1A, ZIC1, NHLH1, NFIL3, ZBTB7A, BATF3, NR2F1, POU2F1, NFIC, TBX4, MYBL2, TEAD2, HOXC11, ASCL1, OLIG1, FOXA1, NR2C2, RFX4, ETV3, CDX1, KLF9, EN1, PBX1, MLXIPL, RARA, SP2, OLIG2, FOXC1, TBX19, HOXA10, FOXC2, HNF4A, RUNX1, HOXA2, ETV4, HSF2, HOXC13, MAFG, HOXA13, CREB1, BSX, GBX2, EHF, ZNF410, BARHL2, NFYB, CREB3, POU5F1B, TEAD1, E2F3, NKX2-3, SIX1, NFKB2, MSC, TBX21, GATA2, ID4, TEAD3, IRF7, CTCF, RAX2, USF2, RHOXF1, NFKB1, GLIS3, NEUROD1, GLIS2, ESR1, MEF2B, ERG, HOXD11, STAT3, ISX, DUXA, USF1, FOXP2, FOXK1, TBX5, EGR3, ISL2, ZNF354C, HIC2, POU3F2, HMBOX1, ERF, OTX1, NRF1, PBX2, KLF13, ETV5, RORC, RELA, MEF2C, GRHL1, SOX15, DLX6, NR1H4, E2F2, GBX1, BARX1, PAX5, NKX6-1, RUNX2, SREBF2, ZNF384, SOX9, NFIA, NFE2, KLF4, BHLHE40, VDR, MEF2D, TP73
